Paper: PMC2703871
Source: Rummagene, which extracts columns of genes from supplementary tables. Genes are given as human symbols even where the study used another organism, and not in the table's order.

Column: gm62.nxml--Gene
Caption: mutated by genomic deletion or duplication (the genes and citations are shown in Table **1**)  Rare cancer CNVs at known cancer-predisposing genesAPCBMPR1ABRCA1BRCA2CDKN2A-p14ARFCDKN2A-p16(INK4a)CHEK2FANCAMADH4MEN1MLH1MSH2MSH6NF1NF2PRKAR1APTCHRB1SDHBSDHCSDHDSMARCB1STK11TP53TSC1TSC2VHLWT1
Genes (26): BRCA2 SDHC MSH2 APC NF2 BRCA1 SMARCB1 TSC2 PTCH1 CHEK2 STK11 VHL SDHB NF1 TSC1 SDHD PRKAR1A BMPR1A FANCA WT1 RB1 SMAD4 TP53 MEN1 MLH1 MSH6
